Paper: PMC6039202
Gene lists read by software from the paper's tables and supplementary files (Rummagene). Names were converted to human gene symbols, whatever the organism studied; row order is not kept.

Column: CTS-11-412.nxml--Hypoxia_sensitive_gene
Caption: identified by Baron et al. were also sensitive to hypoxia. As shown in Table **3**  Examples of hypoxia sensitive genes in signaling and hormonal pathways identified recently by Baron et al.23 to play essential roles in bone growthNPR2FGFR3ACANSOX9DNMT3APAX8
Genes (6): DNMT3A PAX8 FGFR3 NPR2 ACAN SOX9
